Paper: PMC6587304
Source: Rummagene, which extracts columns of genes from supplementary tables. Genes are given as human symbols even where the study used another organism, and not in the table's order.

Column: 12864_2019_5861_MOESM9_ESM.xlsx-Sheet1-gene_name_1; 12864_2019_5861_MOESM8_ESM.xlsx-miRNA_and_mRNAs-gene_name
Caption: We also provide entire interactive relationships among core signatures and ncRNAs in Additional file **9**  Table S5. Interactive lines of ncRNAs with core signatures. (XLSX 38 kb)
Genes (24): BMP4 COL15A1 CRABP1 DRAM1 ENPP2 GNL2 HOXC8 INHBA LEPR LTBP1 MAGED2 PAPPA PDGFRA PRDM1 PTGFR PTK7 RSPO1 S100B SCARA3 SPP1 STEAP1 TMEM100 TWIST1 WNT5A

Column: 12864_2019_Article_5861.nxml--Gene_name; 12864_2019_5861_MOESM8_ESM.xlsx-lncRNAs_coexpression-mRNA_Gene_Symbol
Caption: S3, three samples perfectly gathered inside DPCs and DFs groups. Volcano plots in Fig. **2**  Information of 25 core signatures in goat DPCs and DFsCOL15A1SPP1LEPRWNT5ALTBP1CRABP1FGFR2PTGFRPRDM1PDGFRAINHBAS100BPTK7TMEM100STEAP1PAPPAENPP2RSPO1TWIST1HOXC8BMP4DRAM1SCARA3MAGED2GNL2
Genes (25): BMP4 COL15A1 CRABP1 DRAM1 ENPP2 FGFR2 GNL2 HOXC8 INHBA LEPR LTBP1 MAGED2 PAPPA PDGFRA PRDM1 PTGFR PTK7 RSPO1 S100B SCARA3 SPP1 STEAP1 TMEM100 TWIST1 WNT5A

Column: 12864_2019_5861_MOESM10_ESM.xlsx-Sheet1-Gene
Caption: suggested. Detailed sequences of primers used for this study are listed in Additional file **10**  Table S6. Primer information used in present study. (XLSX 9 kb)
Genes (12): BMP4 ESR1 FGF7 GAPDH IGFBP2 INHBA INHBB JAM3 LEPR THBS1 WNT2 WNT5A

Column: 12864_2019_5861_MOESM5_ESM.xlsx-mRNAs-gene_name
Caption: Holistic lists of mRNAs and ncRNAs and more details are provided in Additional file **5**  Table S2. Lists of differentially expressed transcripts. (XLSX 261 kb)
Genes (2158): A4GALT AAAS AADAT AASDHPPT ABCB1 ABCC3 ABCC4 ABCC5 ABCF3 ABCG2 ABHD16A ABHD2 ABTB1 ACAA2 ACAD11 ACAT1 ACBD6 ACCS ACIN1 ACKR3 ACKR4 ACO1 ACSL3 ACSS2 ACSS3 ACVR2A ACVRL1 ACYP2 ADAM8 ADAM9 ADAMDEC1 ADAMTS1 ADAMTS10 ADAMTS15 ADAMTS6 ADAMTS9 ADCY3 ADCY6 ADGRE5 ADGRL2 ADI1 ADIRF ADK ADM ADPRM ADRB1 ADRB2 ADRM1 AEBP1 AEBP2 AEN AFAP1 AFG3L2 AGFG2 AGMO AGPAT2 AHNAK AK2 AK3 AK6 AKAP5 AKAP8L AKIP1 AKIRIN1 AKR1B1 ALAD ALDH16A1 ALDH18A1 ALDH1A1 ALDH1L2 ALDH3B1 ALDOA ALDOC ALPK1 ALYREF AMD1 ANAPC16 ANAPC7 ANGPT1 ANKRA2 ANKRD17 ANKRD2 ANKRD22 ANKRD27 ANKRD44 ANKRD45 ANKRD46 ANKRD54 ANKS1A ANLN ANP32E ANTXR2 ANXA1 ANXA3 ANXA4 AP2S1 AP3D1 AP3S1 APBB2 APH1B API5 APLF APLN APLP1 APLP2 APOO APP ARF3 ARFGAP2 ARFGAP3 ARHGAP11A ARHGAP18 ARHGAP20 ARHGAP29 ARHGAP42 ARHGAP5 ARHGDIA ARHGEF2 ARL11 ARL14EP ARL15 ARL2 ARL4A ARL6IP1 ARNT ARPC1A ARPC1B ARPC3 ARRDC4 ARSB ASAP3 ASB7 ASCC1 ASF1B ASNS ASPHD2 ASPM ASPN ASRGL1 ATAD1 ATAD2 ATF2 ATF5 ATG4A ATOH8 ATOSB ATP11C ATP5F1C ATP5IF1 ATP5MC2 ATP5PB ATP6V0E1 ATP6V1A ATP8B2 ATP8B4 ATRX AUP1 AURKA AURKC AVEN AVPI1 AXL B2M B3GNT2 B4GALT2 BABAM2 BACE2 BAG2 BANF1 BANK1 BARD1 BASP1 BATF3 BAZ1B BBC3 BBS2 BBS7 BCAP29 BCAR3 BCAS4 BCL6 BCL7B BCO2 BDKRB1 BECN1 BET1 BEX2 BFAR BGN BHLHE40 BIN1 BIRC2 BIRC5 BMI1 BMP4 BNC2 BOD1 BOLA2B BORA BPGM BPNT1 BPNT2 BST2 BTBD2 BTBD3 BTBD6 BTBD7 BTG2 BUB1 BUB1B BUD23 C1GALT1C1 C1QBP C1QTNF1 C1QTNF5 C1R C3 CA11 CACFD1 CACNA2D1 CACNB3 CADM1 CADM3 CALCOCO2 CALHM2 CALHM5 CAMKK2 CAND1 CANX CAPG CAPRIN1 CARD19 CARMIL1 CASP6 CASP8 CAST CASTOR1 CAT CAV2 CAVIN1 CAVIN2 CAVIN3 CBFB CBR3 CBR4 CBX4 CBX5 CCBE1 CCDC167 CCDC3 CCDC77 CCDC80 CCDC91 CCL17 CCL20 CCN2 CCN4 CCNA2 CCNB1 CCNB2 CCNB3 CCND1 CCND2 CCND3 CCNF CCNH CCNI CCS CCSAP CCZ1 CD109 CD14 CD164 CD200 CD248 CD274 CD2AP CD40 CD63 CD7 CD8B CD9 CD99 CDC20 CDC25B CDC25C CDC42EP3 CDC45 CDC50A CDC5L CDC7 CDCA2 CDCA3 CDCA8 CDH11 CDH13 CDH2 CDK2AP1 CDK4 CDK8 CDKN1A CDKN1B CDKN2C CDKN3 CDS2 CEBPD CEMIP CENPA CENPB CENPE CENPF CENPH CENPI CENPK CENPL CENPM CENPN CENPP CENPT CENPU CENPW CEP120 CEP170 CEP170B CEP55 CEP57 CEP95 CERS6 CFH CFL2 CH25H CHCHD6 CHD1L CHD4 CHFR CHMP1B CHMP4A CHMP4B CHMP6 CHP1 CHPF CHRNA5 CHST10 CHSY1 CHTF18 CIAO2A CIAO2B CIBAR1 CIDEA CINP CIP2A CITED2 CITED4 CKAP2 CKAP2L CKAP4 CKS1B CKS2 CLASP2 CLEC11A CLEC3B CLIC2 CLPTM1 CLPTM1L CLTA CMC2 CMPK1 CMTM7 CMTR2 CNGA3 CNIH1 CNIH4 CNN3 CNNM1 CNOT1 CNOT12 CNOT7 CNOT9 CNPY3 CNPY4 CNRIP1 CNTN1 COASY COL11A1 COL12A1 COL15A1 COL3A1 COL4A1 COL4A2 COL5A2 COL5A3 COL8A1 COLEC12 COPRS COPZ2 COQ2 COQ6 CORO1C COXFA4L2 CPD CPNE1 CPNE2 CPXM1 CRABP1 CRAT CREG1 CRELD2 CRIM1 CRISPLD2 CRLF1 CRLS1 CRYL1 CSDE1 CSE1L CSF1 CSNK2A1 CSPG4 CSRP1 CT55 CTH CTHRC1 CTNNA1 CTNNAL1 CTNNB1 CTR9 CTSB CTSH CTSL CTU2 CUEDC1 CUL4B CUX1 CWC15 CXCL16 CXXC5 CYRIB CYTH1 DAD1 DAG1 DAP DCAF12 DCBLD2 DCK DCLK1 DCLRE1A DCLRE1B DCN DCPS DCTN2 DCTN3 DCTN4 DCTN6 DCUN1D1 DDHD1 DDOST DDX19A DDX20 DDX31 DDX39A DDX42 DECR1 DENND2C DENND4C DEPDC1 DEPDC1B DERL1 DESI2 DGUOK DHCR24 DHDH DHFR DHODH DHRS1 DHX36 DIAPH2 DIAPH3 DKK3 DLAT DLC1 DLD DLG1 DLGAP5 DMAC1 DMPK DNAJB12 DNAJC1 DNAJC16 DNAJC17 DNAJC21 DNAJC24 DNAJC7 DNASE1L1 DNMBP DNPEP DOC2B DOCK7 DOCK9 DOK6 DOLK DPCD DPH3 DPM3 DPP3 DPP4 DPT DPY19L3 DPY30 DPYSL2 DPYSL3 DRAM1 DRAP1 DRC10 DRG2 DSE DSEL DTX3 DTX3L DUSP1 DUSP7 DUT DYNC1I2 DYNC1LI2 DYNLT1 DYNLT2B DZIP1 EBP EBPL ECE1 ECHDC3 ECI1 ECM2 ECT2 EDA2R EDARADD EDEM2 EDF1 EDIL3 EEF1A1 EEF1G EEF2 EEF2K EEPD1 EFNB1 EGFR EGLN1 EGR1 EHBP1 EHD1 EHD4 EI24 EID3 EIF1AD EIF1AX EIF1B EIF2AK4 EIF2S3 EIF3D EIF3E EIF3F EIF3H EIF4B EIF4H EIF5 EIF5A EIF5A2 ELAPOR2 ELL2 ELMOD2 EMC1 EMC10 EMC2 EMC7 EMD EMILIN1 EMILIN2 EML3 EMP1 EMP2 EMP3 ENAH ENC1 ENKD1 ENO1 ENO3 ENOPH1 ENOSF1 ENPP1 ENPP2 ENTPD1 ENTR1 EPB41 EPB41L3 EPDR1 EPHA4 EPM2AIP1 EPRS1 EPS15 ERAP1 ERAP2 ERBIN ERCC1 ERCC6L ERGIC3 ERLEC1 ERP44 ESD ESR1 ESYT1 ETAA1 ETFDH ETHE1 ETS2 EVA1A EVA1B EVI2A EVI5 EXOC1 EXOC4 EXOC5 EXOSC5 EXTL2 F11R FABP5 FADS1 FADS2 FADS3 FAM114A1 FAM131C FAM149A FAM162A FAM171A2 FAM171B FAM20C FAM3C FAM53B FAM53C FAM89A FANCD2 FANCE FANCG FANCI FAS FASTKD1 FAT4 FAU FBH1 FBLIM1 FBLN1 FBLN2 FBLN5 FBN1 FBXL12 FBXO21 FBXO32 FBXO5 FBXO8 FBXW11 FERMT2 FEZ1 FGF2 FGFR2 FGL2 FHOD3 FIBIN FJX1 FKBP14 FKBP1A FKBP2 FKBP3 FKBP5 FKBP7 FLNA FLRT2 FLRT3 FLYWCH2 FMOD FN1 FNBP1 FNDC3A FNDC3B FNDC4 FNDC5 FOS FOXD1 FOXP1 FRMD4B FRMD6 FSTL1 FTL FUBP1 FUNDC1 FUOM FUS FXYD6 FYN FYRD1 FZD10 FZD4 G0S2 G2E3 GADD45G GALNT1 GALNT10 GALNT11 GALNT15 GALNT16 GALNT3 GALT GAMT GAR1 GAS1 GAS2L3 GASK1A GASK1B GCH1 GCLM GCSH GDF15 GDI2 GDNF GDPGP1 GEMIN2 GEN1 GET3 GFM1 GFOD1 GFPT1 GFPT2 GFUS GGA2 GGCX GGT5 GGT7 GHITM GHR GLA GLIPR2 GLIS2 GLMP GLOD4 GLRX GLRX2 GLS GLT8D1 GLUL GMDS GNAI1 GNAI2 GNAZ GNB4 GNG11 GNG12 GNG5 GNL2 GNS GOLGA2 GOT1 GPAT3 GPBP1 GPBP1L1 GPCPD1 GPD2 GPNMB GPR108 GPR137B GPR160 GPR63 GPRC5B GPSM2 GPX1 GPX3 GRAMD1A GRAMD2B GRK2 GRK6 GRPEL1 GSAP GSK3B GSN GTF2F1 GTF2H3 GTF3C1 GTF3C3 GTPBP2 GTSE1 GUK1 GULP1 GXYLT2 GYG2 HABP4 HACD1 HACD3 HACE1 HADH HAND2 HAPLN3 HAS2 HAUS4 HAUS7 HCK HDAC11 HDAC2 HDAC5 HDGF HERC5 HEXD HGSNAT HIC1 HIF1A HILPDA HINT2 HJURP HMG20B HMGA2 HMGB1 HMGB2 HMGB3 HMGN1 HMGN2 HMMR HMOX2 HNRNPA0 HNRNPA1 HNRNPA2B1 HNRNPH1 HNRNPM HNRNPR HNRNPU HOMER3 HOOK3 HOXB6 HOXC8 HPS3 HS6ST1 HSBP1 HSD17B11 HSD3B7 HSP90AB1 HSPA12B HSPA13 HSPA9 HSPB1 HSPD1 HSPH1 HTATIP2 HTR1B HTRA1 HTRA3 HYCC1 ICAM1 ICMT ID1 ID2 ID3 ID4 IDH3A IDH3B IER3 IFI30 IFI35 IFI6 IFNAR1 IFRD2 IFT122 IGF1 IGFBP2 IGFBP4 IGSF8 IK IL10RB IL15RA IL17D IL19 IL1RAP IL33 IL36B IL6ST ILKAP IMPA1 INCENP INHBA INHBB INHBE INPP1 INPP5A INPP5F INSIG1 INTS7 IP6K2 IPO5 IPO7 IQGAP3 IRAK3 IRS2 IRX1 IRX2 ISCA1 ISCU ITCH ITGA1 ITGA3 ITGA5 ITGA6 ITGA8 ITGAV ITGB1 ITGB8 ITM2B ITM2C ITPK1 ITPKA ITPR1 ITPRID2 ITSN1 IVNS1ABP JADE1 JAK2 JPT1 JTB JUN JUNB KANK1 KANK2 KANSL2 KARS1 KAT2B KCNH7 KCNIP4 KCNK1 KCNK12 KCNMB1 KCNMB4 KCTD10 KCTD12 KCTD2 KCTD20 KCTD3 KCTD5 KCTD8 KCTD9 KDELR1 KDELR3 KDM1A KDM1B KDSR KIAA2013 KIDINS220 KIF11 KIF15 KIF18A KIF1B KIF20A KIF20B KIF22 KIF23 KIF2C KIFC1 KIFC3 KITLG KLF4 KLF6 KLHL42 KLHL7 KNL1 KNSTRN KNTC1 KPNA1 KPNA2 KPNA3 KRABD2 KRT38 KTN1 KXD1 L1CAM L3HYPDH L3MBTL2 LACTB LAD1 LAMB1 LAMTOR4 LAP3 LAPTM4A LAPTM5 LARP4 LARP6 LBR LCMT1 LCTL LEPR LEPROT LEPROTL1 LETM1 LETMD1 LGALS1 LGALS3 LGALSL LGMN LHX8 LIF LIG3 LIMK2 LIMS2 LIN54 LIPA LITAF LIX1L LMNA LMNB1 LMNB2 LMO7 LMOD1 LNP1 LNX1 LONP1 LONP2 LOX LOXL3 LPCAT3 LPP LRP3 LRP6 LRRC15 LRRC58 LRRC59 LRRC8C LRRFIP1 LSM12 LSM14A LSM3 LTA4H LTB4R2 LTBP1 LTBP2 LUC7L LUM LURAP1L LXN LY6D LY6E LYPLA1 LYPLA2 LYSMD3 LZTFL1 MAB21L2 MACO1 MAD2L1 MAD2L2 MAFG MAGED2 MAGOH MAGT1 MAK16 MAN1C1 MANBAL MANF MAP1B MAP1LC3A MAP1LC3B MAP2K1 MAP2K3 MAP2K5 MAP3K8 MAP4 MAP7D3 MAPK1 MAPK12 MAPK3 MAPKAP1 MAPKAPK2 MAPKAPK3 MASP1 MASTL MAT2A MBD1 MBD2 MBNL2 MBOAT1 MCMBP MDFI MDM2 MDM4 ME1 ME2 MED10 MED11 MED29 MEDAG MELK MEOX2 MEPCE MESD MET METRN MEX3D MFAP2 MFAP4 MFAP5 MFF MFGE8 MFSD12 MGAT1 MGST1 MGST2 MICU1 MIMS2 MINDY1 MIS12 MIS18BP1 MIX23 MKNK2 MLEC MMAB MMP23B MND1 MOCOS MORC4 MOSPD1 MOSPD3 MPP1 MPST MRC2 MRE11 MRGPRF MRPL10 MRPL13 MRPL27 MRPL30 MRPL32 MRPL33 MRPL44 MRPL49 MRPL51 MRPS22 MRPS25 MRPS34 MRPS9 MRTFB MSANTD3 MSC MTAP MTFR2 MTMR3 MVP MXD4 MXI1 MXRA8 MYC MYCBP2 MYEF2 MYO10 MYO1B MYO1D MYO1E MYO9A MYOF MZT1 N4BP2L1 NAA20 NAA35 NAA60 NAAA NAMPT NAP1L1 NAP1L5 NBR1 NCALD NCAPG NCAPG2 NCAPH NCOA3 NDC1 NDC80 NDE1 NDFIP1 NDFIP2 NDN NDRG1 NDRG2 NDUFA1 NDUFA11 NDUFA7 NDUFA9 NDUFAF3 NDUFAF8 NDUFB11 NDUFB6 NECAB3 NECTIN3 NEGR1 NEIL3 NEK2 NELFE NEMP2 NES NET1 NETO1 NEU1 NEXN NFATC4 NFE2L1 NFIL3 NFKBIA NFKBIZ NGF NGLY1 NHLRC2 NHLRC3 NIBAN1 NIBAN2 NID1 NID2 NIPAL3 NIPSNAP1 NIPSNAP2 NIT1 NLRX1 NME4 NME9 NMI NMRAL1 NOL3 NONO NOP16 NOP53 NPC2 NPDC1 NPEPPS NPL NPM1 NPM3 NPY1R NQO2 NR3C1 NR4A1 NREP NRM NRP1 NRP2 NSD2 NSMCE3 NSMCE4A NSUN2 NT5C3B NT5DC2 NTAN1 NTAQ1 NTN1 NUAK1 NUAK2 NUBP1 NUCKS1 NUDCD3 NUDT2 NUF2 NUP35 NUP50 NUP62CL NUS1 NUSAP1 NXN NXPH3 NXT1 OAF OAT OCIAD2 ODC1 OGDH OGFR OGN OIP5 ORAI1 ORC5 OSBPL2 OSMR OSR1 OXA1L OXCT1 OXNAD1 OXSR1 P2RX5 P3H1 PA2G4 PABPC1 PABPC4 PABPN1 PAF1 PAFAH1B2 PAFAH1B3 PALM PALM2AKAP2 PAM PAM16 PAMR1 PAOX PAPPA PAPSS2 PARL PARP11 PARP14 PARPBP PARVB PATJ PAXBP1 PBK PCDH18 PCGF6 PCLAF PCNA PCOLCE2 PCSK1N PCSK6 PCYT2 PDCD1 PDCD10 PDCD4 PDE4B PDE4D PDE4DIP PDE8A PDGFA PDGFC PDGFD PDGFRA PDHA1 PDK1 PDK2 PDK4 PDP1 PEA15 PEMT PERP PEX19 PEX2 PEX5 PEX7 PFDN6 PFKFB3 PFKL PGM3 PGP PGRMC1 PGRMC2 PHF14 PHF19 PHF20 PHF5A PHF6 PHKG1 PHLDA1 PHLDB2 PHYH PICALM PID1 PIF1 PIGK PIK3C2A PIK3IP1 PIK3R1 PIMREG PINX1 PISD PJA2 PKD2 PKDCC PKIA PLA2G4A PLAC9 PLAU PLCD1 PLEKHA2 PLEKHA4 PLEKHA5 PLEKHH2 PLIN2 PLIN3 PLK1 PLK2 PLK4 PLOD3 PLP2 PLPP2 PLPP5 PLRG1 PLS1 PLSCR4 PLXDC2 PMS2 PNISR PNKP PNRC1 POGLUT1 POGLUT3 POLD4 POLDIP2 POLG2 POLH POLK POLM POLR1C POLR2B POLR2I POLR3D POMK POSTN POT1 PPBP PPDPF PPIA PPIC PPIF PPM1B PPM1F PPM1K PPP1CB PPP1CC PPP1R15B PPP1R3C PPP1R9B PPP2R3C PPP2R5A PPP2R5D PPP3CA PPP5C PPP6R1 PPTC7 PRADC1 PRC1 PRDM1 PRDX1 PRDX2 PREX1 PREX2 PRICKLE2 PRICKLE4 PRIM2 PRKAG2 PRKAR1A PRKCD PRKCH PRKD1 PRKG2 PRKRA PRMT5 PRNP PROCR PROS1 PRPSAP1 PRRX1 PRSS35 PRUNE2 PRXL2B PSAT1 PSEN1 PSENEN PSMB10 PSMB9 PSMC2 PSMC3 PSMC4 PSMD1 PSMD5 PSMD7 PSME2 PSME3 PSME4 PSMG4 PSPC1 PTBP3 PTCD3 PTEN PTER PTGER4 PTGFR PTGFRN PTGIS PTGR1 PTGS1 PTK7 PTMA PTN PTP4A1 PTPA PTPRG PTPRM PTTG1 PTTG1IP PTX3 PWP1 PXDN PYGL PYGO2 QDPR QPCT QPRT QSOX1 QTRT1 RAB10 RAB12 RAB1B RAB20 RAB23 RAB27B RAB2A RAB31 RAB3D RAB3GAP2 RAB43 RAB5C RAB6A RAB7A RABEPK RABGAP1 RABL3 RACGAP1 RACK1 RAD1 RAD21 RAD51AP1 RAET1E RAMP2 RAN RANBP9 RANGAP1 RAP1B RASGRP2 RASL11A RASL12 RASSF8 RB1CC1 RBBP9 RBM15B RBM3 RBMS1 RBP1 RBP4 RBX1 RCN1 RCN2 RCSD1 RDH10 RDM1 RDX REEP3 REEP4 RETREG3 REV3L RFC5 RFFL RFTN2 RFX5 RGL1 RGS2 RGS20 RHBDL2 RHEB RHOB RHOC RHOD RHOQ RILPL2 RIMKLB RIPK2 RMDN1 RNASEH2A RNASEH2C RNASET2 RND3 RNF126 RNF128 RNF141 RNF146 RNF170 RNF187 RNF2 RNF215 RNF41 RNF5 RNF7 RNF8 RNH1 ROCK1 ROMO1 ROR1 RP2 RPA1 RPA2 RPA3 RPE RPL10 RPL10A RPL11 RPL12 RPL13 RPL13A RPL14 RPL15 RPL18 RPL18A RPL19 RPL21 RPL22 RPL22L1 RPL23 RPL23A RPL24 RPL26 RPL27 RPL27A RPL28 RPL29 RPL3 RPL30 RPL31 RPL32 RPL35 RPL36 RPL36A RPL37 RPL38 RPL4 RPL5 RPL6 RPL7 RPL7A RPL8 RPL9 RPLP0 RPLP1 RPLP2 RPN1 RPS10 RPS11 RPS12 RPS13 RPS14 RPS15 RPS15A RPS16 RPS17 RPS18 RPS2 RPS20 RPS23 RPS24 RPS25 RPS26 RPS27 RPS27A RPS28 RPS3 RPS3A RPS4X RPS5 RPS6 RPS6KC1 RPS7 RPS8 RPUSD3 RRAD RRM1 RRN3 RSPO1 RSPO2 RSPO3 RTN2 RTP4 RUFY3 RUMY1 RUNX1 RUVBL2 RYK S100A10 S100A13 S100A16 S100A4 S100A5 S100A8 S100B S1PR3 SACK1D SAP30 SAR1B SARAF SART1 SASH1 SAV1 SBF2 SBNO2 SCAND1 SCARA3 SCCPDH SCD SCFD2 SCYL2 SCYL3 SDC2 SDCCAG8 SDHAF3 SEC11A SEC13 SEC14L2 SEC23A SEC24C SELENBP1 SELENOS SELENOW SEMA3C SEPHS2 SERINC2 SERINC5 SERPINB5 SERPINF1 SERPINH1 SESN3 SF3B3 SF3B6 SFRP1 SFRP4 SFXN3 SGF29 SH2B3 SH3BGR SH3GL1 SH3GL3 SH3RF2 SH3RF3 SHCBP1 SHF SHOX2 SHTN1 SIAH2 SIK1 SINHCAF SIPA1 SIRAL1 SIRT2 SIRT3 SIVA1 SIX1 SKA1 SKA3 SLC15A3 SLC15A4 SLC16A1 SLC16A12 SLC1A3 SLC1A4 SLC20A2 SLC25A30 SLC25A4 SLC2A1 SLC2A12 SLC2A3 SLC30A1 SLC30A7 SLC31A1 SLC35A1 SLC35B1 SLC35D2 SLC35F2 SLC37A3 SLC38A11 SLC38A4 SLC39A13 SLC39A14 SLC39A7 SLC3A1 SLC41A3 SLC4A8 SLC6A17 SLC71A1 SLC71A2 SLC7A3 SLC7A6OS SLC8B1 SLC9A9 SMAD1 SMAD2 SMAD6 SMAGP SMARCA1 SMARCD2 SMARCE1 SMC1A SMC2 SMC3 SMC4 SMC6 SMIM10L1 SMIM14 SMIM20 SMIM3 SMO SMOC2 SMOX SMS SMTN SMURF2 SMYD3 SNAI1 SNAI2 SNAPC1 SNAPC3 SNRK SNRNP200 SNRNP70 SNRPB SNRPC SNRPD1 SNRPD3 SNTA1 SNTB2 SNX1 SNX13 SNX18 SOCS2 SOCS5 SOD1 SORT1 SP1 SPAG5 SPATS2 SPATS2L SPC24 SPC25 SPCS1 SPCS3 SPDL1 SPG21 SPHK1 SPON2 SPOP SPP1 SPPL2A SPR SPRYD3 SPTAN1 SPTBN1 SRD5A3 SRF SRGN SRPRA SRPX2 SRSF3 SS18L2 SSBP1 SSBP2 SSPN SSR3 SSR4 SSRP1 SST SSU72 STAG1 STAMBPL1 STARD10 STAT3 STBD1 STC1 STC2 STEAP1 STEAP2 STK17B STK26 STK3 STK38 STMN1 STOM STRIP1 STT3B STUB1 STX2 STX7 SUCNR1 SULT1B1 SUMF1 SUPT16H SUPT4H1 SURF4 SUV39H1 SVIL SYCE1L SYNC SYNGR2 SYNJ2BP SYNPO2 SYTL2 TAC1 TACC3 TAF1 TAF1B TAF1D TAOK2 TAP2 TAPBPL TAPT1 TARS1 TBC1D10A TBC1D15 TBC1D8 TBL1XR1 TBPL1 TBX18 TBX3 TCEA1 TCEA3 TCEAL8 TCEAL9 TCTN3 TDP2 TES TFAP2C TFDP1 TFE3 TFPI2 TGFA TGFB3 TGFBR1 TGFBR2 TGFBR3 THBD THBS1 THBS2 THBS3 THEM4 THOC6 THSD4 THY1 TIAM2 TIMM17A TIMM21 TIMM50 TIMP1 TIMP3 TIPE1 TIPE3 TIPIN TJP2 TLCD3A TM6SF1 TM7SF2 TM9SF2 TMBIM1 TMBIM6 TMCO4 TMED1 TMED10 TMED4 TMED5 TMEFF1 TMEM100 TMEM109 TMEM115 TMEM119 TMEM123 TMEM140 TMEM150C TMEM154 TMEM165 TMEM170A TMEM184A TMEM200B TMEM208 TMEM209 TMEM214 TMEM235 TMEM256 TMEM35A TMEM35B TMEM51 TMEM59L TMEM65 TMEM9 TMEM98 TMF1 TMSB10 TMSB4X TMX4 TNC TNFAIP1 TNFRSF11B TNFRSF12A TNFRSF1A TNFSF15 TNFSF9 TNPO1 TNPO2 TNS1 TOE1 TOM1 TOM1L1 TOMM20 TOMM5 TOMM6 TOP2A TOP2B TOPORS TOR1A TP53I13 TP53INP1 TPCN1 TPGS1 TPPP3 TPT1 TPX2 TRAF3IP2 TRAF4 TRAIP TRAPPC1 TRAPPC2 TRIM2 TRIM21 TRIM47 TRIP13 TRIP4 TRMT6 TROAP TRPC1 TRPT1 TRPV2 TSC22D1 TSC22D3 TSEN15 TSEN34 TSPAN13 TSPAN15 TSPAN17 TSPAN18 TSPAN7 TSPAN9 TSPYL2 TSSC4 TST TSTD3P TTC38 TTC4 TTC7A TTF2 TTK TTL TUBA1A TUBA1C TUBB4B TUBB6 TUBGCP3 TUFM TWF2 TWIST1 TWSG1 TXLNA TXN2 TXNDC5 TYMS TYW3 TYW5 U2AF1L4 UBA52 UBAC1 UBE2B UBE2C UBE2H UBE2M UBE2Q1 UBE2S UBE2T UBQLN1 UBR5 UCHL1 UCK2 UFL1 UGDH UGGT2 UNC119 UNKL UPK1B URI1 USO1 USP1 USP10 USP12 USP24 USP28 USP53 VAMP3 VAMP5 VAMP7 VAPA VASH2 VASN VAT1 VAV2 VCAN VDAC2 VDR VIM VIPAS39 VMP1 VOPP1 VPS26B VPS4B VPS72 VRK1 VSTM4 VTA1 VWA1 WARS1 WBP1 WDR46 WDR76 WDR82 WEE1 WFDC1 WLS WNT2 WNT5A WSB1 WSB2 WSCD2 WWP1 XIAP XPO1 XPOT XRN1 YARS1 YIPF2 YTHDC2 YWHAG ZBED6 ZCRB1 ZCWPW1 ZFP36L1 ZFP91 ZFYVE19 ZMAT3 ZMYM1 ZMYM2 ZMYM6 ZNF106 ZNF260 ZNF277 ZNF3 ZNF367 ZNF382 ZNF395 ZNF503 ZNF512 ZNF569 ZNF572 ZNF576 ZNF638 ZNF70 ZNF706 ZNHIT2 ZNHIT3 ZPR1 ZRANB3 ZW10 ZWILCH
